Paper: PMC7779234
Gene lists read by software from the paper's tables and supplementary files (Rummagene). Names were converted to human gene symbols, whatever the organism studied; row order is not kept.

Column: nxaa356_supplemental_file.docx-0-Gene
Caption: **Supplemental Table 1**  Click here for additional data file
Genes (6): IFNG, IL10, IL18, IL1B, IL6, PPARG
